Gene lists read by software from the paper's tables and supplementary files (Rummagene). Names were converted to human gene symbols, whatever the organism studied; row order is not kept.

Genes (12): P2RY4, P2RY13, P2RX4, P2RY1, P2RY6, P2RX3, P2RY2, P2RX5, P2RX1, P2RX6, P2RX7, P2RX2
Column: v1.xml-Table_1-Gene

Paper: PMC5792173
